Paper: PMC5434615
Source: Rummagene, which extracts columns of genes from supplementary tables. Genes are given as human symbols even where the study used another organism, and not in the table's order.

Column: 12014_2017_9153_MOESM2_ESM.docx-0-Gene_symbol
Caption: with MCD showed higher serum cholesterol and lower albumin. We identified a total of **2**  Additional file 2: Table S1. Total urine proteins in healthy controls and respective NS diseases
Genes (219): C3 NSUN4 TET3 C5 C6orf132 PKDREJ TFCP2L1 SP7 PCLO BTD DNAH2 ITIH2 TNFRSF11B DPP4 RANBP2 KRT1 OVCH1 KRT10 CDCA8 APOH SERPINA7 RBP4 B2M PI16 PROCR SLURP1 FTH1 NAV3 GNS SPTA1 NCKAP5 CD14 CRP RNASE1 SHBG SPTBN5 ABCA3 SERPINC1 ORM1 ZNF445 TUBGCP6 USP54 AGRN CTSZ PGLYRP2 ITIH1 C1RL PVR CLU TNKS HCST VASN TTN RALGDS CFI LONP1 SERPINA5 CA1 CFHR1 NRK C8A BCS1L FGG ROCK2 LUM IQCC SHROOM3 TTR SOD3 ITIH4 REG1A TMEM131 MGAM KLK1 KNG1 MSMB C7 TBL3 CD55 AOC2 JAK3 URB1 SERPINA1 HGFAC NAGLU SERPINF2 ACP3 CA2 BLM HPX HBA1 HPGDS VTN CFD SERPINF1 CST3 AFM GAPDH NOP56 LMAN2 ERICH3 TGFBR2 ADAMTS20 SKIC2 HBB TAF9 DSP CFH CASP14 BPGM A1BG TF AGT AMY1A OGDH MASP2 CST6 PRRC2A ZNF66 SECTM1 LRG1 SHANK1 RP1 DNASE1 CDKL5 HSPD1 BRD10 GPR141 RYR1 MAGI3 GM2A CD44 CTSA BPTF SNAPC1 KRT9 IPO8 AZGP1 CGRRF1 GSN SERPINA6 LTF ANKRD50 EFEMP1 PUM1 DST FGB CTBS BAZ2B MRPS22 ABCC8 PGLYRP1 QRICH2 DOCK9 BMP2K GC PHC2 ARHGEF18 HSPG2 KIF21B PPP6R1 SERPIND1 CTSD BBOF1 DIS3L SOD1 TPI1 CD59 CP LBP ADGB PTGDS PIGR SERPINA3 C8B IGFBP7 NRDE2 AMBP FLG2 COL6A1 DSG1 SERPING1 LGALS3BP AHSG SOWAHC CRISP3 SCAPER PRDX2 DBT ITIH3 APOA4 ERICH6B EPHA2 ENDOD1 CPN1 CDH1 CRTAC1 C9 PRKDC BORA KPRP NUAK1 FABP1 UMOD ALB SMTN SYNE1 TRIP11 F2 FTL PIK3IP1 CDH26 FANCA CFB TRDN C4B GAREM1 NEB GPX3

Column: 12014_2017_9153_MOESM3_ESM.docx-0-Gene_symbol
Caption: significantly different amounts among the three disease groups (MCD, MN, and FSGS) (Additional file **3**)  Additional file 3: Table S2. Differently expressed 22 proteins in MCD, FSGS and MN
Genes (22): SERPINA1 UMOD CD59 BTD AMBP KRT1 HPX SERPINA7 DIS3L C9 REG1A PGLYRP2 APOH CDH26 SERPINA6 ALB HSPD1 RNASE1 CD14 GC AFM CD44
